Paper: PMC10882054
Gene lists read by software from the paper's tables and supplementary files (Rummagene). Names were converted to human gene symbols, whatever the organism studied; row order is not kept.

Column: 41467_2024_45971_MOESM6_ESM.xlsx-Figure_1_supp-column_ID
Genes (9): ACKR2, CENPX, DIO2, DIO3, MAB21L3, SEMA4D, TSPAN7, TWF1, UBA7
